Paper: PMC10108376
Gene lists read by software from the paper's tables and supplementary files (Rummagene). Names were converted to human gene symbols, whatever the organism studied; row order is not kept.

Column: v1.xml-Table_1-Gene
Genes (33): KCNE1, MYL4, JPH2, ZFHX3, NPPA, SCN2B, KCNH2, GJA1, SCN1B, KCNN3, KCNE2, CAV1, KCNJ2, GATA6, NUP155, SCN10A, HCN4, GATA5, KCNJ8, KCND3, MYH6, AOPEP, KCNE5, SCN4B, KCNQ1, KCNA5, GJA5, PITX2, ABCC9, SCN3B, GATA4, SCN5A, SYNE2

Column: v1.xml-Table_2-Nearest_Gene_s
Genes (22): KCNN2, SH3PXD2A, ZFHX3, SCN10A, CUX2, TBX5, CAND2, KCNN3, KCNJ5, KCND3, GJA1, HCN4, AOPEP, HAND2, SYNE2, SYNPO2L, PITX2, NEURL1, SOX5, NEBL, CEP68, PLEC
